Source: Rummagene, which extracts columns of genes from supplementary tables. Genes are given as human symbols even where the study used another organism, and not in the table's order.

Genes (126): ACADSB, ADSL, ADSS1, AKR1B10, ALB, ALS2, ANXA5, APEX1, ARHGEF2, ASPA, ATP1A2, ATP2A2, ATP2A3, ATP2B2, AUH, CA2, CA4, CACNA1A, CACNA1E, CACNA2D2, CACNG2, CAMK2A, CAMK4, CAPN5, CAT, CDC42, CNKSR2, CNP, CTSB, DHX30, DLG3, DLG4, DNM1, ELMO1, EMC1, EML1, EPHA4, EPHX1, ETFDH, FAH, FGA, FH, FLNA, GABBR1, GDAP1, GFAP, GMPPA, GRIA1, GRIA3, GRIA4, GRIN1, GRIN2A, GRIN2B, GRM1, GRM2, GRM3, HADHA, HADHB, HIBCH, HNRNPA2B1, HOMER1, HSPA9, ICAM5, IDH1, IQSEC2, ITM2B, ITPR1, KCNA2, KCNC1, KCNC3, KCNJ10, KIF2A, KIT, LARS1, LINGO1, LMNB1, MAG, MARK2, MBP, MOG, MPDU1, NDRG1, NEFH, NEFL, NFIX, NTRK2, PDHX, PHACTR1, PHKA1, PLCB1, PLCB4, PLP1, PPP1R1B, PREPL, PRKCG, PRKRA, PRPF8, PSD3, PTK2B, PYGM, QARS1, QDPR, RDH11, S100B, SACS, SCN5A, SF3B1, SHANK1, SHANK3, SLC17A7, SLC25A1, SLC30A9, SLC6A5, SLC6A9, SNCG, SNRNP200, SPTBN2, SRR, STAT3, SYNE1, SYNGAP1, SYT2, TALDO1, TPH2, TRAF3, TUBA8
Column: 41467_2022_30623_MOESM4_ESM.xlsx-SuppData13-Unnamed_1
Caption: Densitometry confirming significant increase in biotinylation signal in Rosa26TurboID/wt/hSyn brains (one-way ANOVA, ****p = 0.000**1**)  Supplementary Datasets

Paper: PMC9132937
